Paper: PMC11188041
Gene lists read by software from the paper's tables and supplementary files (Rummagene). Names were converted to human gene symbols, whatever the organism studied; row order is not kept.

Column: NIHMS1999351-supplement-Supp_Data.docx-0-Gene_Symbol
Genes (42): CYP1A1, LGALS1, HSP90AA1, IGFBP4, EFNA5, CCL2, IRS1, EGR3, AKAP1, BMP7, CITED2, GPER1, CKB, FST, CCN2, CTSD, CAV1, IGF1, BMP4, APBB1, CYP19A1, LPL, ERBB2, EBAG9, JUNB, KLK3, FOXA1, FOS, IGFBP5, CCND1, BRCA1, ESR2, BDNF, ERBB3, LTBP1, L1CAM, ESR1, BCL2L1, G6PD, AHR, C3, BCAR1

Column: NIHMS1999351-supplement-Supp_Data.docx-0-Gene_Symbol_1
Genes (41): MMP9, WNT5A, THBS1, SOCS3, NCOR1, PHB2, SNAI1, XBP1, NR0B1, NR0B2, TGFB3, NR3C1, PELP1, NCOR2, NR5A2, NRIP1, SAFB, RALA, NAB2, MED1, VEGFA, CCN5, NR2F6, VDR, PTCH1, MAFF, TGFA, MTA1, SPP1, TFF1, NCOA1, PDZK1, PGR, NCOA3, S100A6, RARA, WNT4, PTGS2, MYC, NRP1, NCOA2

Column: NIHMS1999351-supplement-Supp_Data.docx-1-Gene_Symbol
Genes (47): CCND2, DSC3, CTSZ, BIRC5, GSTP1, SLIT2, CDKN1B, CAV1, EPB41L3, PRDM2, CYP1B1, GPC3, CALCA, CDX2, TP73, CDKN2A, SFN, APC, ADAM23, THBS1, BRCA1, GADD45A, CDH1, HOXA5, CDKN2B, BMP6, DAPK1, PTEN, CCNA1, HIC1, ATM, CST6, BRCA2, CDH13, CLSTN1, PYCARD, CADM1, CDKN1C, RASSF1, TNFRSF10C, MGMT, FHIT, CXCL12, CHFR, ESR1, EPCAM, PTGS2

Column: NIHMS1999351-supplement-Supp_Data.docx-1-Gene_Symbol_1
Genes (47): CAVIN3, PALB2, TWIST1, WT1, JUP, RRAD, PER1, RARRES1, IGFBPL1, WWOX, SFRP1, PGR, TNFRSF10D, MSX1, HOXD11, PLAGL1, PROX1, LOX, ZMYND10, TGFB2, ID4, RB1, MYOD1, RUNX3, SLC5A8, SYK, SLIT3, HS3ST3B1, MUC2, PDLIM4, TIMP3, KLK10, PAX5, MEN1, RBP1, TGFBR1, TGFBI, PER2, HS3ST2, SFRP2, HSD17B4, TERT, WIF1, VHL, IGFBP7, RARB, MLH1
